Paper: PMC9706722
Gene lists read by software from the paper's tables and supplementary files (Rummagene). Names were converted to human gene symbols, whatever the organism studied; row order is not kept.

Column: DataSheet_1.xlsx-Table_S2-Table_S2_Somatic_non-synonymous_mutations_of_cancer-related_genes_identified_by_whole_exome_sequencing
Caption: were enrolled in the study. The detailed description of each patient is provided in **Table S1**  Click here for additional data file
Genes (143): TET1, MAGI1, PIK3R5, HSP90AB1, RAD50, TP53, KMT2C, TBXT, DIS3, TET2, PREX2, USP6, WNT10B, PTK7, NOTCH2, PTEN, EPAS1, MAP3K1, BCR, INPPL1, STIL, CDKN2C, BAX, GATA6, CD274, NCOR1, NOD1, BCL2L11, TERT, KNL1, CLTC, KDM2B, NUMA1, ADGRL3, PIK3CD, SMARCB1, SYNE1, CBLB, ZFHX3, AFF3, H3C12, PAK1, ERCC2, KMT2D, STK36, RRAS2, OCA2, PTPRT, ATP6AP1, GNA11, TEK, CPS1, CBL, IKBKB, RPN1, NOTCH1, SOX11, NR4A3, CLIP1, SMYD3, PTPRC, SLX4, PTPRO, KRAS, RICTOR, JARID2, ING4, XPO1, TNK2, MN1, EZR, FN1, HNRNPA2B1, EXT1, EWSR1, DNMT1, NCKIPSD, CHD1, EIF1AX, IGF2R, EML4, RBM10, FANCC, MAML1, CNOT3, TRRAP, LAMP1, HSP90AA1, GNAS, NF1, CDK12, CD28, RELN, AURKB, CEP89, IRS2, IRS1, BIRC5, KLHL6, MGA, CARD11, ARID1B, BRCA2, HLA-B, SETD1B, WDR90, ERBB2, PTCH1, CSMD3, RPL22, MYCN, PAG1, BCL11B, CCND2, NFATC2, ARID1A, GNAQ, CHEK2, BAP1, AKAP9, SMC1A, PARP2, TAF1, RPS6KA2, ADAMTS20, SESN2, SMARCA1, HGF, SMARCA4, PCLO, NTRK1, COL2A1, ASPM, INSR, PSMD11, STK11, MLLT3, RTEL1, CYP2D6, PRDM16, IL6ST, PPP2R1A, KMT2A

Column: DataSheet_1.xlsx-Table_S3-Unnamed_1
Caption: were enrolled in the study. The detailed description of each patient is provided in **Table S1**  Click here for additional data file
Genes (1171): NBN, PDE4DIP, MEN1, ACTG1, RPL5, SETD3, PRKN, HLA-B, IKBKB, EXT2, IRS2, DDIT3, MAP3K1, CEBPA, CDC42, SHOC2, CD79A, DEK, KDM4C, ADGRA2, AFF4, TPMT, SNCAIP, FUS, CBFB, FEV, SH2D1A, MLF1, PAX7, BCL3, CLP1, CYP2D6, FAT4, PALLD, PIK3C3, NUP98, MAP2K2, SOX9, IL3, TSC2, BTG1, FGF19, NOD1, IKBKE, FGF1, MAPKAP1, KEAP1, MARK4, PRDM14, DAXX, PAX3, SMAD2, ZFHX3, PIK3CD, NCOA2, NCOA3, SETD7, GOLGA5, RAG1, NSD3, H2AC17, HDAC1, BLM, LCK, PAX8, RPS6KA4, HOXB13, HOXA3, DNMT3B, VTI1A, PAG1, MALT1, CDKN1C, H3C6, PAFAH1B2, H2BC5, CDX2, CD44, ARID4A, KDM5C, PRRX1, GAS6, H3C8, ACSL6, CRTC1, PAK5, TNK2, PBRM1, MLLT6, ATF1, DIS3, FBXO31, STAT5A, WWTR1, EGFR, H3-4, PTPN2, CNTRL, JUN, H2AC11, ZMYM3, ADAMTS20, RAC1, ERF, PTK7, KNL1, LATS2, BRCA1, MTCP1, CREBBP, HRAS, TRIM24, KIAA1549, TGFBR1, RAD50, AFDN, RAC2, H3C11, MEF2C, DST, PLAG1, MLLT1, KLF6, AKT1, TFPT, TAL1, PIK3C2A, RNASEL, BBC3, SMAD3, CDH1, PTK2, MIB1, SPEN, NOTCH3, STRN, PRKDC, SOCS3, FOSL2, CYLD, PTPRD, RET, DDX10, MDC1, FLT3, PRKACA, MAML1, SOX10, RAB35, TCF3, CDK12, TERT, SF3B1, COP1, H3C10, CD74, ATM, CNOT3, EED, SPTA1, DIS3L2, PSEN1, MAF, CDKN2C, LYN, TP53BP1, H3C7, AGO2, ERC1, ZNF331, PPARG, POLE, PIK3R5, LEF1, EGFL7, BAP1, CDH11, MTRR, ERCC4, GOPC, FGF23, CARS1, AXL, H3-3B, RRAS2, H3-3A, LAMP1, TCF7L2, FOXP4, RARA, CLIP1, CHD1, KLK2, TRD, SOX2, MYOD1, RSPO2, VAV1, TLE3, STAG1, CDH2, DDX6, AFF3, PTPRC, CXCR4, CTLA4, SMC1A, H3C2, SETD5, CRTC3, ELP2, VAV2, TPM3, THRAP3, PLCG2, ASMTL, RAD51D, XBP1, PHOX2B, SSX2, RANBP2, BCL7A, ETV6, DNM2, SRC, H1-4, EBF1, RPN1, SETDB2, JARID2, BIRC5, ABL1, GAS7, AREG, PLK2, RANBP17, NLRP1, CBFA2T3, NR4A3, EIF1AX, KMT2B, EZR, IGF1, RPTOR, CCND2, MS4A1, CSF3R, STAT1, BTK, RBM15, APOBEC3B, SHTN1, DTX1, MRTFA, CCT6B, TPR, CD58, CHIC2, PIK3C2B, PRSS1, GSTP1, TAP1, HSP90AA1, SOX17, NCSTN, FBXO11, ZNF384, NUTM2A, AKAP9, DDX3X, PTPRS, PMS1, KMT2C, DNAJB1, FGR, TSC1, CPS1, FOXO4, BCL2L1, SDHAF2, PRKCI, LRP6, PIK3CB, GPS2, PAK1, PDGFRB, RAD51B, KDSR, IGF2, PKHD1, TFRC, BCL2L11, CTNNB1, KDM5A, IRF8, POLD1, FANCA, TEC, GSK3B, TNFRSF11A, FBXW7, ETS1, TAF1L, MAP4K3, U2AF2, AURKC, MYO18A, ATRX, SMARCE1, ITGB3, CDK5, TNFRSF10B, IGL, TET1, TRIP11, PTPN13, YPEL5, GRM3, CCDC6, FASLG, INHBA, REL, UPF1, CREB1, MLLT3, MLH3, RPS6KA2, CCNE1, CARD11, NSD2, ETV5, STAG2, KAT6B, FGFR1, FGF4, PDCD1LG2, POT1, TRIM33, SULT1A1, SRSF2, PICALM, CIITA, MAGI2, ATIC, G6PD, E2F3, BAX, FANCF, SLC19A1, KCNJ5, ARID3C, CLTC, PAK6, PREX2, KLHL6, GID4, SPRED1, EP300, HIF1A, S1PR2, SETD1B, PCM1, SLX4, TRA, HEY1, NPM1, SP140, CILK1, IL6ST, PALB2, IL10, AURKB, NFATC2, P2RY8, BTLA, OMD, DCUN1D1, FGF3, MAGEA1, ARID1A, SDHA, WIF1, ARID2, CREB3L2, NFKB2, HDAC7, SRGAP3, PC, CDK4, KRAS, RAD21, CMPK1, HNRNPA2B1, PCSK7, SALL4, ARFRP1, KIF5B, BIRC2, PTK2B, FNBP1, DUSP9, STK11, KNSTRN, TRRAP, NONO, KDM2B, HMGA1, MSN, B2M, SLC45A3, PSMD11, GMPS, EPHB4, IL7R, RAD51C, FGFR2, RNF213, ZCCHC8, TFE3, RABEP1, AKT2, FSTL3, COL2A1, H3-5, FANCM, ANKRD11, STK40, CDK7, LPP, FLCN, RIF1, TCF7L1, FLT4, FIP1L1, CANT1, RHEB, PWWP2A, DUSP2, IRF4, ASXL2, MAP2K4, IL1B, MECOM, RAP1GDS1, INPP5D, PRKCB, ARNT, MLLT10, MBD1, CYP2C8, VEGFA, NFE2, HDAC4, MUTYH, BAD, TCEA1, CHEK1, MET, CAD, QKI, CSF1R, MUC1, PKN1, HSD3B1, MED12, CBLC, NACA, TMEM127, CIC, MRE11, BRSK1, INPP4B, ELL, VTCN1, DPYD, TLR4, SMUG1, TIMP3, PPFIBP1, TFG, SET, RRAGC, H1-5, CRLF2, ACVR1B, EXT1, PLEKHG5, NUF2, LRRK2, ALOX12B, HIP1, NFKBIE, SFRP4, PTPN11, STIL, CDC73, EZH1, APC, TBX3, INSR, EWSR1, NUMA1, SDHD, IDH2, SAMD9, LATS1, PTP4A1, FES, ASXL1, MYCN, VEGFB, SNX29, DUX4, NFE2L2, ECT2L, PHF6, FGFR3, H3C13, FANCC, JAZF1, ITGA9, SMARCA1, KMT5A, NOTCH1, KMT2A, PNRC1, EPHA5, BRD4, GADD45B, RAD52, TYMS, CDK6, BCL9, SND1, LIFR, GATA3, HMGA2, ZMYM2, ZNF217, PIK3R2, BCL10, GDNF, EXOSC6, PTPRT, FUBP1, WRN, CDKN1A, GATA1, KSR2, EPAS1, ERCC1, NCOR2, PRKAR1A, SLIT2, CD274, GNB1, ATG5, DOT1L, NCKIPSD, ALK, ABCB1, MYH9, FRS2, SYK, MAP3K7, GUSB, NT5C2, CDK2, MEF2B, PLCG1, IKZF2, WEE1, AR, MSH6, MYB, TYK2, FANCD2, STAT5B, PARP1, POLH, HSPH1, ERBB2, TGFB1, MYCL, PRDM16, NDRG1, FCGR2B, ADGRL3, NTRK1, FGF10, FAT1, ETV4, CD36, RHOA, ESCO2, SDHB, OLIG2, ICOSLG, HOXA11, SMC3, IRF2, PTEN, MSI1, PPP2R1A, AFF1, ABL2, SSX4, CYP2C19, ACTB, GREM1, CCND1, WNT10B, BACH2, DNMT3A, SLC34A2, CCNB1IP1, NAB2, USP9X, NTHL1, TAL2, ARID3B, ELF4, AURKA, PRSS8, NFKBIA, MAP2K1, ELOC, LMO1, IKZF1, CHEK2, JAK1, MDM4, SETBP1, KIF20B, TSHR, GTF2I, SOCS2, TLX1, ATP6AP1, CCNQ, H2AC16, LTK, H3C12, SBDS, CDK8, RRM1, RPL22, AKT3, TET3, SFPQ, TACC3, SPECC1, PER1, UGT1A1, PDGFB, PPM1D, XPO1, CDK9, MTHFR, RAF1, SHQ1, PPP6C, IDH1, PML, H4C9, IGK, BCL2A1, ABCC1, USP6, ACVR1, BCL11B, ALDH2, ITK, ARID1B, WNT1, PMS2, RUNX1, ITGB2, MAML2, SOS1, SETD4, PDK1, HERPUD1, TNFAIP3, TUSC3, LRIG3, PIK3CA, CYP3A4, EPHA2, NKX3-1, TBL1XR1, SMG1, BCL9L, PMAIP1, CD79B, GNA13, SETD1A, SH2B3, KEL, HOXC13, TET2, MAP3K13, FANCL, PBX1, HNF1A, CDKN2A, SMARCB1, MSI2, CRBN, EP400, TGM7, CYP3A5, FHIT, XIAP, BCORL1, MNX1, ARID3A, RECQL4, POU5F1, BCL2, TLL2, MAGED1, EPS15, FLYWCH1, GLI1, NF1, SPOP, RUNX1T1, MYO5A, ERRFI1, GATA2, THBS1, ATR, NEGR1, STAT6, EREG, FCRL4, RBM10, TAP2, ERCC5, CSF3, CDH5, TRB, MAP3K14, EPHA7, CHN1, COX6C, RELN, BMPR1A, CDH20, NOTCH4, INPPL1, TGFBR2, MGAM, H2AC6, NF2, WDR90, MAPK1, SS18L1, ERCC2, FLT1, PCLO, NRG1, SERP2, CNBP, CTNNA1, RIT1, MMP9, EPHB6, EMSY, GRM8, ETNK1, NRAS, IRS1, RALGDS, FURIN, BORCS8-MEF2B, CLTCL1, PATZ1, EPHA3, NCOR1, IL6, WHR1, CSDE1, FYN, H2BC12, ARID4B, TMPRSS2, EGR1, NFIB, NOTCH2, PTCH1, SHH, KDM6A, ARHGEF28, PIK3R3, DCC, ZNF521, MITF, FLI1, TFEB, FOXO1, NFKB1, FAM131B, NUTM1, H3C14, ZBTB16, SAMHD1, CD70, PRDM1, RPS6KB2, SDHC, TBX22, XPA, RUNX2, GPC3, SSX1, IGH, RICTOR, ZNF24, BCR, ESR1, U2AF1, LRP1B, PTPRO, PGAP3, TPM4, PRF1, KTN1, TP63, RECQL, BIRC3, SMAD4, SOX11, ACKR3, GTSE1, FGF14, PIK3C2G, MAX, NKX2-1, NUTM2B, FANCE, CCND3, NTRK2, TNF, SETD2, CUX1, GPHN, FGF6, HLA-A, PIM1, CACNA1D, SRSF3, CDC50A, NCOA4, PPP1CB, PASK, DCTN1, ERBB3, FZR1, BRD3, ETV1, SUZ12, STAT3, HOXD11, MSH2, RPL10, H3C3, CDKN1B, DUSP22, INHA, IL6R, GNAQ, MAP3K6, USP8, LSM14A, PDCD11, INPP4A, MAPK3, XPC, MTOR, SGK1, ARHGAP26, EZH2, ATP2B3, PSIP1, SESN1, KLF4, BCL6, SS18, SESN3, TNFRSF17, SMYD3, MTR, SETDB1, APH1A, NQO1, MARK1, LMNA, IFNGR1, RASGEF1A, YY1AP1, GATA4, MYC, MAGI1, HOXA13, PHF1, ABRAXAS1, FOXA1, JAK2, EPCAM, CARM1, SEPTIN9, RB1, ACVR2A, ZBTB2, YES1, ERCC3, PAX5, GNA11, FN1, MST1R, ARID5A, ATXN2, RAD51, TAF15, TOP1, KAT6A, CEP43, FOXP1, PIK3CG, LHFPL6, CDK1, PRKCA, FOS, VHL, UBR5, GRIN2A, SLC1A2, PRKD1, FGFR4, SUFU, ROS1, CD22, LTB, HOXC11, PIK3R1, XRCC2, ID3, ASPSCR1, BARD1, CD28, EPHB1, KMT2D, GATA6, CASP10, WT1, EML4, BCL2L2, HOXD13, MPEG1, SYNE1, LYL1, CD276, HLF, H3C1, CEP57, CYP1A2, TUBB3, ADGRB3, CHD2, BUB1B, NIN, CRKL, PLK1, CREB3L1, BTG2, TNFSF13B, FOXL2, MYH11, NUP93, ITGA10, STK36, WAS, HOXA9, H2BC11, CENPA, ATP6V1B2, PTPRK, PGR, NGFR, DDR2, PIGA, PRCC, ELN, POU2AF1, NTRK3, SETD6, HGF, E2F1, DDX5, RAD54L, CSF1, CTCF, FANCG, RHOH, AXIN1, RRAS, ERG, MMP2, YAP1, TRG, PDPK1, CBL, CUL3, COL1A1, RMI2, CSK, CHD4, PCBP1, MST1, DMD, PAK3, AIP, AKR1C4, NCOA1, MGMT, FAS, PTPRB, LASP1, IL2, DNMT1, IRF1, CCN6, JAK3, ARID5B, TTL, ELK4, RXRA, GUCY1A2, FANCB, TENT5C, TFDP1, GABRA6, RELA, PRKCD, H1-3, H2BC17, CEP89, DUSP4, CHCHD7, TRAF2, CBLB, SOCS1, AMER1, BABAM1, SEC31A, TCL1A, RSPO3, FGF2, HSP90AB1, YWHAE, MYD88, BCOR, CYSLTR2, MDM2, PTGS2, TLX3, SMO, DROSHA, ARHGEF12, SMARCD1, PSME3, IL21R, ASPM, PTPN1, TP53, HCAR1, PDGFRA, FAF1, ELF3, TOP2A, KLF5, NUP214, SMARCA4, PTK6, MTAP, H3C15, PDS5B, PTCH2, MAPK8, MSH3, EIF4E, MPL, HOOK3, ZRSR2, CAMTA1, MLLT11, IGF2R, MN1, TEK, MAST2, MCL1, NSD1, FH, ING4, SH3GL1, RYBP, FOXO3, PPP4R2, PDGFA, MLH1, DDB2, FANCI, H3C4, STAT4, CKS1B, KDR, ERBB4, RASA1, CASP8, H1-2, SDC4, CSMD3, TRAF3, LTF, EPOR, DICER1, LTBP1, RTEL1, CDKN2B, MKI67, IKZF3, BCL11A, BRIP1, MOB3B, CALR, PTPN6, TRAF7, IGF1R, BRAF, MGA, TRIM27, KIT, ABI1, TCF12, PDCD1, EIF3E, BLNK, ATP1A1, RNF2, PSMD4, EIF4A2, GNAS, GNA12, AXIN2, PARP2, ARAF, TNFRSF14, LMO2, LCP1, TRAF5, ROBO1, MAFB, RNF43, TAF1, LZTR1, ACSL3, BRCA2, ZNF703, SESN2

Column: DataSheet_1.xlsx-Table_S4-Unnamed_1
Caption: were enrolled in the study. The detailed description of each patient is provided in **Table S1**  Click here for additional data file
Genes (141): PAG1, IRS2, CCND2, BAX, CDK12, CEP89, JARID2, NCKIPSD, H3C12, WDR90, MAML1, DNMT1, PTEN, LAMP1, FN1, CHEK2, SMC1A, HGF, GNAQ, SYNE1, MAGI1, RTEL1, ZFHX3, MN1, EML4, USP6, TAF1, AFF3, PSMD11, SMYD3, BCL11B, ARID1B, PTPRO, IL6ST, RPL22, STK11, SETD1B, HNRNPA2B1, AURKB, BAP1, NTRK1, EIF1AX, SMARCA4, ADAMTS20, GNA11, ERCC2, RELN, KNL1, KMT2D, NCOR1, CSMD3, HSP90AA1, PTK7, TRRAP, MAP3K1, XPO1, SMARCA1, NUMA1, KMT2C, CLIP1, ADGRL3, PTPRC, KDM2B, PREX2, MLLT3, STK36, MYCN, TP53, INSR, TERT, CD274, NR4A3, TET1, RRAS2, CNOT3, PARP2, EWSR1, CLTC, GNAS, KMT2A, HSP90AB1, KRAS, CHD1, ASPM, HLA-B, EXT1, NOD1, IRS1, CARD11, GATA6, INPPL1, PTPRT, CYP2D6, STIL, EZR, KLHL6, PAK1, PRDM16, MGA, PIK3CD, PPP2R1A, RBM10, RICTOR, ING4, IGF2R, SESN2, PTCH1, RPN1, NFATC2, TEK, ERBB2, CPS1, FANCC, EPAS1, BRCA2, NOTCH1, PIK3R5, COL2A1, ARID1A, BCL2L11, SLX4, RAD50, AKAP9, WNT10B, SMARCB1, PCLO, RPS6KA2, TNK2, CD28, BCR, NOTCH2, BIRC5, CBLB, DIS3, CBL, ATP6AP1, SOX11, TET2, NF1, CDKN2C, IKBKB

Column: DataSheet_1.xlsx-Table_S5-Table_S5_Copy_number_variants_identified_by_whole_exome_sequencing; DataSheet_1.xlsx-Table_S6-Unnamed_1
Caption: were enrolled in the study. The detailed description of each patient is provided in **Table S1**  Click here for additional data file
Genes (271): NEGR1, FOSL2, DIS3, ATP2B3, BCL2L2, IKBKB, SMC1A, DNMT3A, PPP6C, FANCB, FGF6, ERC1, PHF6, MAGEA1, BCL6, CHD4, H4C9, H2BC12, PIK3CA, CYP2D6, H1-3, H3-3B, BCL11B, ZNF384, ATP6AP1, RAD52, SSX4, MN1, SERP2, CYSLTR2, ASMTL, TAF1, CDK8, MSN, SLC19A1, DDX6, SESN3, NGFR, COL2A1, LRP6, PATZ1, SMC3, MTAP, MYH9, SETDB2, NONO, GATA3, TIMP3, QKI, HOXA3, H3C8, IKBKE, KDM5A, LMNA, H3C13, USP9X, H1-5, IDH2, BIRC2, MALT1, CRKL, RUNX1, ABL2, NTRK1, TCF7L1, TFE3, PTPN6, TLR4, EGR1, CAD, ICOSLG, SSX2, CDKN1A, AMER1, SRC, FOXP4, RSPO3, PCBP1, MYC, RPL10, MAF, MYOD1, COL1A1, FOXL2, MED12, ERCC5, BCORL1, CRLF2, TET3, FGF14, H3C3, H3C1, PTPN2, INHBA, ELP2, EIF1AX, GUCY1A2, RHOH, PLK2, JUN, H1-2, EREG, GATA4, NRAS, ID3, HNF1A, IRS2, CCND3, SALL4, RB1, ACTB, SMAD4, MAGED1, CSF3, PTPRO, RAD21, PTK6, BIRC3, CCND2, NUF2, NAB2, DUSP9, TBX22, BAP1, HSPH1, ING4, MLLT11, AGO2, CD276, FOS, IL10, AREG, ETV6, ARHGEF12, TNF, H2AC11, ZRSR2, FANCF, PIGA, PML, TMPRSS2, CDK1, MYD88, POU2AF1, TNFSF13B, RNASEL, SHOC2, OMD, CCNQ, GNAS, DNMT3B, BTK, U2AF1, MRE11, DDX3X, SLC45A3, RASGEF1A, PIK3C2B, PBX1, PTK2B, CEP43, MAP2K4, ARFRP1, H2BC5, EPHB4, SMARCA1, H3C7, DAXX, SH2D1A, E2F1, ARAF, DCTN1, BCL2L1, FOXO4, FASLG, EGFL7, TLX3, ATM, ATRX, RAP1GDS1, ELF3, ERG, DDR2, H2AC17, PPFIBP1, HOXB13, SETD3, IL2, H3C4, DMD, RTEL1, AR, ZMYM2, CDKN1C, TENT5C, SEC31A, KIF20B, IL6R, SRSF2, SS18L1, GPC3, MTCP1, CNTRL, BCL9, GABRA6, FLT3, PDS5B, PSIP1, TGFBR1, BCOR, H3C6, FGF23, H3C11, H2AC6, ACKR3, NCSTN, B2M, H3-4, H3C2, PLCG1, BRCA2, GATA1, TLE3, H3-5, FES, CEBPA, CEP57, BTG2, PARP1, SOX9, ZNF217, ITGB2, EPAS1, NFATC2, G6PD, BCR, MCL1, TNFRSF10B, MMP9, MMP2, CD274, APH1A, ELF4, NDRG1, TAP1, APOBEC3B, ETNK1, RBM10, PAG1, HLA-B, JAK2, KLHL6, LTB, CHEK1, KDM6A, ZNF703, CDKN1B, LZTR1, DDX10, POU5F1, TNFRSF17, ZMYM3, HOXD11, KDM5C, FGFR3, WAS, H3C10, HOXA9, FCGR2B, FGFR1, STAG2

Column: DataSheet_1.xlsx-Table_S8-Unnamed_1
Caption: were enrolled in the study. The detailed description of each patient is provided in **Table S1**  Click here for additional data file
Genes (106): SKP1, RAPGEF1, NRAS, BRCA2, MXD4, ATM, LLGL1, NCOR1, RB1, TP53, CBL, CDK12, SOST, CBLB, RASAL1, KDM5A, SFRP1, ZNRF3, MLST8, EIF4EBP1, JAG2, DVL1, MGA, SPRED2, WNT9B, INSRR, ERBB2, PPP2R1A, TLE3, MYC, PTPN14, SAP30, INSR, DTX2, RPS6KA3, CDKN1B, DCHS2, MYCN, KRAS, IRS2, HES2, HES4, MAML1, SHC1, LRP5, PEA15, WNT5A, WNT5B, ARID1A, FRAT2, SFRP2, CCND3, CHD8, CDKN2C, TEAD4, DEPTOR, PORCN, NOTCH2, NTRK1, IRS1, JAG1, FRAT1, LZTR1, E2F1, CHEK2, NDP, AMER1, LGR4, EGFL7, PIK3CA, WNT9A, FAT2, FHL1, FGFR3, TGFBR1, SMAD4, HES5, JAK2, FLT3, APH1A, TCF7L1, DCHS1, CHD4, MXD1, SHOC2, STK11, LRP6, ARAF, CIRSR, CDKN1A, MFNG, FGFR1, PTEN, RBPJL, LFNG, RICTOR, NOTCH1, SCRIB, NF1, CCND2, PSEN2, NCSTN, MFAP5, TAOK3, WNT10B, RASAL3
